Paper: PMC3185237
Gene lists read by software from the paper's tables and supplementary files (Rummagene). Names were converted to human gene symbols, whatever the organism studied; row order is not kept.

Column: fphar-02-00054.nxml--Nav_isoform
Caption: To date, nine α-subunits (Nav**1**)  Summary of mammalian voltage-gated sodium channelsNav1.1Nav1.2Nav1.3Nav1.4Nav1.5Nav1.6Nav1.7Nav1.8Nav1.9
Genes (8): SCN10A, SCN1A, SCN2A, SCN3A, SCN4A, SCN5A, SCN8A, SCN9A
